Source: Rummagene, which extracts columns of genes from supplementary tables. Genes are given as human symbols even where the study used another organism, and not in the table's order.

Genes (40): LTA4H, FASLG, HTR2A, MTTP, APOB, HMGCR, TP53, EPAS1, CASP3, CHRM3, AR, HSP90AA1, PLAU, PIK3CG, BAX, PTGS1, C5AR1, CDK2, NR3C1, ALOX5, CDKN1A, ADRB2, AKR1B1, PRKCA, MAPK14, DPP4, RXRA, NOS3, PTGS2, CASP8, RELA, BCL2, PREP, RHO, HIF1A, CYP19A1, CYP2C19, NOS2, PRSS1, F2
Column: jir-14-6939.nxml--Gene
Caption: directly related targets identified between Li-Da-Qian mixture and glomerulonephritis, and details are shown in **Table 1**  Potential Targets of Li-Da-Qian Mixture Against GlomerulonephritisTGFB1IL2PLATTHBDSERPINE1COL1A1IFNGPTENIL1AMPONQO1PARP1COL3A1CXCL11CXCL2INSRPPARAPPARDCRPCXCL10SPP1E2F1IRF1PON1CDK4PCNAIL4FOSL1FOSL2MMESLC5A2SLC5A1TNF

Genes (40): JUN, IL1B, RB1, CYP1A2, CXCL8, HMOX1, CCND1, XDH, ELK1, PRKCB, EGF, IL10, STAT1, AKT1, VEGFA, MAPK1, VCAM1, MMP2, ICAM1, F3, CD40LG, PPARG, MMP9, GJA1, SELE, MMP3, KCNH2, CYP3A4, CDKN2A, SOD1, MMP1, MYC, NFKBIA, F10, EGFR, FOS, ODC1, IL6, CCL2, HSPA5
Column: jir-14-6939.nxml--Gene_1

Genes (33): CXCL11, PTEN, NQO1, CRP, E2F1, MME, FOSL1, MPO, IL1A, TGFB1, IRF1, PCNA, CXCL10, COL1A1, PPARD, PPARA, CDK4, IL2, IL4, FOSL2, SLC5A2, SPP1, CXCL2, SERPINE1, PLAT, INSR, SLC5A1, TNF, IFNG, COL3A1, THBD, PARP1, PON1
Column: jir-14-6939.nxml--Gene_2

Paper: PMC8689049
